Source: Rummagene, which extracts columns of genes from supplementary tables. Genes are given as human symbols even where the study used another organism, and not in the table's order.

Genes (10): CD14 VCAN FOS CFB VHL CCND1 TIMP1 GSTM1 SERPINA3 UBC
Column: fimmu-12-657860.nxml--Genes
Caption: 3 months are involved in oxidative stress, inflammation, tubular injury and cell proliferation ( **Table 3**)  Significantly dysregulated genes in 33 additional biopsies validated by qPCR among 20 DEGs relevant to renal diseasesSERPINA3VCANTIMP1VHLCD14CFBUNCSCLCCND1UBCGSTM1FOS

Paper: PMC8282197
